Paper: PMC3447752
Source: Rummagene, which extracts columns of genes from supplementary tables. Genes are given as human symbols even where the study used another organism, and not in the table's order.

Column: pone.0045484.s003.xls-Intragenic-_Intron-Unnamed_5
Caption: regions of homozygous deletion overlapped regions of loss in 15–95% of samples (Table S2, **Table S3**)  Homozygous deletions affecting intragenic intronic regions identified in TP53 mutation positive HGSC samples. Legend: HGSC, high-grade ovarian serous carcinoma; CHR, chromosome; CNV copy number variation. Blue font indicates genes identified as somatically mutated in TCGA, 2011(XLS)  Click here for additional data file
Genes (43): TXLNB RABGAP1L MLLT3 EYS SNTG1 P3H2 RORA HLA-B UBE3A FGD6 CACNA1C GALNTL6 PPM1B ME3 CHODL SDK1 RSPH14 ATRX ST8SIA5 BIK ERBB4 COL24A1 NAALADL2 GNGT1 EYA1 PPP2R2A MGAM SNX29 CTDSPL PTPRM KIAA1958 ROR2 KIF26B CPNE4 ABCA1 PRKG1 STARD13 DKK2 MDGA2 PDE4D CCDC50 DMD ERICH1

Column: pone.0045484.s007.xls-All_genes_in_regions_of_gain-Unnamed_2
Caption: size facilitating a survey of candidates implicated. While this interval also contains numerous genes (**Table S7**)  A) Number of RefSeq genes mapping to approximate regions of gain in p53-positive HGSC cases as compared to p53-negative HGSC cases. B) Lists of RefSeq genes mapping to approximate regions of gain in p53-positive HGSC cases as compared to p53-negative HGSC cases. RefSeq genes extracted from UCSC table browser based on the March 2006 NCBI36/hg18 (Build 36.1) assembly of the human reference sequence (genome.ucsc.edu).(XLS)  Click here for additional data file
Genes (609): TNNI1 SWT1 SLC9C2 SLAMF9 IRF6 USF1 TSACC UFC1 CHTOP KLHDC9 ATP1A4 TBX19 FMO2 TCHH FCGR3B OR6N1 SH2D2A FCMR CFHR2 FCGR2A KPLCE PAPPA2 NDUFS2 IQGAP3 SEMA4A DSTYK PLA2G4A KCNN3 CAMK1G XCL1 CD55 DYRK3 BLZF1 CHI3L1 RD3 TCHHL1 KIFAP3 RGS21 IGSF8 RHEX FCRLB PYGO2 GPR161 RUSC1 TIMM17A KIF21B EFNA1 LRRC71 ATP8B2 EIF2D TMEM183A VAMP4 STX6 ODR4 MDM4 RPS6KC1 PRCC NIBAN1 OR6K2 FCAMR PPP1R12B UBE2Q1 ISG20L2 SLC19A2 CCDC190 YOD1 RALGPS2 ATF6 LCE1C OR6K3 FCRL5 NCSTN CD1D DUSP23 RGS5 OR10X1 FCRL1 ILDR2 RGSL1 LCE1D NR5A2 SERTAD4 SRGAP2 TRIM46 TMCO1 MYOC RGS1 CD84 INTS3 REN UBAP2L RGS2 APOA2 HDGF LTAP1 UTP25 SLC41A1 ABL2 CACNA1E CFHR4 ENTREP3 OR10R2 OPTC S100A3 COLGALT2 TEX35 OAZ3 CASQ1 LAMC1 FCRLA NUF2 SOX13 DDX59 DNM3 CHRNB2 SLC39A1 IPO9 FCGR2C FDPS CRCT1 AVPR1B ADORA1 DEDD LINGO4 PEA15 CD46 OR10K1 ADIPOR1 VSIG8 KCTD3 HSD17B7 IER5 KIRREL1 C1orf116 OR10Z1 APOBEC4 PTPN7 LELP1 DPM3 TADA1 LMNA PTGS2 DAP3 RUMY1 RO60 LEMD1 PTPRC KLHL12 ARPC5 PROX1 CFHR5 FLG2 SHC1 TNNT2 FCER1A SLC50A1 POGK SMG7 PGLYRP3 DENND4B C1orf53 ACKR1 SLC25A44 S100A12 SLC30A1 ARHGEF11 C1orf226 FMO1 MYOG RGS8 CLK2 NEK7 ITLN1 NCF2 F5 RNASEL RXFP4 IL10 CDK18 IL19 LENEP CD1B PBX1 SLC26A9 OR10T2 PKP1 KPRP MNDA RBBP5 RCSD1 IKBKE RGS18 JTB IFI16 PCP4L1 SPRR2E MYBPH RC3H1 PTPN14 FCER1G PPOX FASLG CREB3L4 NOS1AP ACBD6 COPA RGS16 ETNK2 EFNA3 TSTD1 TDRKH TOR3A FAM20B RPTN CD5L SPATA45 CR1L S100A7A PHLDA3 CR1 SPRR2D MPC2 ITLN2 S100A8 SLC60A1 LRRN2 DCAF8 TEDDM1 PFKFB2 ELK4 B3GALT2 EFNA4 LCE3C CCDC181 PFDN2 FMOD SPRR1A TIPRL FCRL4 CFHR3 IL20 SPATA46 IL24 KLHDC8A CREG1 INTS7 MPZ CYB5R1 NES S100A13 BATF3 PLXNA2 MAPKAPK2 SELE INAVA RAB13 SPRR2F KDM5B HMCN1 SLAMF6 VHLL ANGPTL1 FAM78B CAMSAP2 GPR52 C1orf105 INSRR OR10K2 VANGL2 PEX19 FCRL3 PRR9 ANKRD45 UCHL5 RNPEP ARHGAP30 NPL LCE2B CFH ATP2B4 S100A7 RGS4 LCE5A SELL PIGC MPZL1 TOR1AIP2 HSD11B1 G0S2 POU5F1B GPR25 NTMT2 KCNJ10 SERPINC1 TNR SPRR4 CKS1B CD247 LPGAT1 NFASC CRTC2 TOR1AIP1 NMNAT2 UCK2 OR10J1 S100A11 TNN LMOD1 PPP1R15B SPTA1 CSRP1 CRNN GBA1 SDHC METTL18 PIK3C2B ADAMTS4 RORC KCNH1 ZNF648 IVNS1ABP IGFN1 MSTO1 SPRR2A SMYD2 RPS27 PEAR1 LGR6 PDC SPRR2G TDRD10 S100A14 GOLT1A RASSF5 XCL2 MGST3 SPRR3 GPR37L1 LCE3D S100A4 DCST2 TRAF3IP3 KCNK2 CD1C SNAPIN EDEM3 DUSP12 LCE6A RCOR3 NTRK1 FMO3 LAMC2 SNRPE ATF3 YY1AP1 CD1E NR1I3 CEP350 CDC73 METTL13 ATP1A2 ELF3 TMEM81 CR2 LCE3E OR6K6 UBQLN4 KRTCAP2 SELP GPA33 XPR1 CENPF CACYBP LCE1A HCN3 HAX1 PIGM OLFML2B LAD1 THEM4 SFT2D2 NPHS2 RAB29 TDRD5 HAPLN2 ATP1B1 CHIT1 PM20D1 THEM5 SLAMF1 RNF2 USP21 B4GALT3 S100A9 RABIF LY9 CD244 NUAK2 FLAD1 HRNR METTL25B FAM163A SEC16B BTG2 FCRL2 CD34 DENND1B TTC24 PPFIA4 S100A5 C1orf21 TATDN3 IGSF9 TNFSF4 OR6P1 PBXIP1 PRDX6 MRPS14 S100A1 CTSE RXRG SYT14 UAP1 QSOX1 NEK2 LMX1A CFAP45 LCE1E CD48 LCE1B NAV1 KCNJ9 SLC27A3 ARL8A SHCBP1L DHX9 DCST1 LCE3B RAB25 AXDND1 ADCY10 CD1A KHDC4 FMO4 ATP6V1G3 S100A10 CADM3 DPT TMEM9 SUCO GON4L NUP210L PPP2R5A RABGAP1L MUC1 C2CD4D GLMP POU2F1 SLAMF8 BGLAP LCE2D ADAR LAMB3 ASPM ILF2 C1orf74 BRINP2 PMVK ETV3L OR6N2 PMF1 OR10J5 TNFSF18 C4BPB IVL PLEKHA6 MAEL SYT2 BCAN HHAT GLUL RGS13 NIT1 NECTIN4 GARIN4 GATAD2B NAXE NPR1 ADAM15 CRABP2 SHISA4 SOAT1 BRINP3 NUCKS1 CNTN2 ASH1L SPRR1B MEF2D C4BPA TMCC2 PRRX1 LCE3A LHX9 LRRC52 HSPA6 KISS1 MROH9 CCT3 F11R KCNT2 SSR2 ZNF281 ZBTB37 CFAP126 GLRX2 LCE1F S100A16 ANGEL2 GORAB IL6R RASAL2 PYHIN1 ALDH9A1 UHMK1 CRB1 TRAF5 PKLR ZC3H11A TMEM79 ZBED6 PAQR6 ESRRG USH2A KIAA1614 CRP AQP10 SCYL3 RHBG SMG5 FCGR3A ETV3 MRPL24 FCGR2B S100A2 PRRC2C FLVCR1 PACC1 ASTN1 TAGLN2 LHX4 KIF14 LCE2C LAX1 APCS NME7 ARHGEF2 SCAMP3 COP1 TOMM40L DCAF6 MR1 KLHL20 SH2D1B KIAA0040 UBE2T PIGR F13B FCRL6 CENPL SLAMF7 NENF THBS3 SMCP LCE2A GPATCH4 MEX3A RIT1 RGL1 LAMTOR2 OR6Y1 TRMT1L CACNA1S PRELP VASH2 TPR TSEN15 PGLYRP4 LCE4A MTX1 DDR2 PRG4 ZBTB7B TPM3 SYT11 FIRRM CFHR1 FLG PMF1-BGLAP CFAP141 DTL SPRR2B ZBTB41 NSL1 SHE SLC45A3 NHLH1 AIM2 DARS2 S100A6

Column: pone.0045484.s007.xls-All_genes_in_regions_of_gain-Unnamed_6
Genes (148): MCMDC2 TCF24 SLC26A7 RRS1 ZFAND1 MOS DCAF4L2 RALYL TOX SOX17 ARFGEF1 OPRK1 TMEM70 LACTB2 DECR1 RUNX1T1 PMP2 CRISPLD1 BPNT2 ZNF704 COPS5 CPA6 PAG1 KCNB2 CYP7A1 JPH1 IL7 FABP12 PIP4P2 STAU2 LY96 RGS20 TERF1 TRPA1 SULF1 ATP6V1H CPNE3 PKIA PDE7A XKR4 RPS20 CALB1 CHCHD7 NECAB1 UBXN2B TRIQK CNGB3 PRDM14 BHLHE22 SLCO5A1 CYP7B1 STMN2 OSGIN2 TTPA RIPK2 PENK CA2 DNAJC5B PSKH2 TRIM55 PXDNL ADHFE1 E2F5 RBIS CIBAR1 SNX16 LRRCC1 SDR16C5 NSMAF SDCBP NPBWR1 LYN PDP1 ELOC RPL7 VXN NBN WWP1 CA3 RDH10 SGK3 RBM12B EYA1 YTHDF3 TRAM1 ZBTB10 FABP5 ARMC1 TPD52 CLVS1 PREX2 CA8 MMP16 ALKAL1 OTUD6B CA1 IMPA1 MSC PCMTD1 RP1 FABP9 TMEM67 LYPLA1 MTFR1 ST18 TMEM68 GDAP1 RB1CC1 NKAIN3 HEY1 GGH HNF4G RMDN1 ASPH SNTG1 VCPIP1 CSPP1 CHD7 SLC7A13 TMEM64 SBSPON TGS1 SLC10A5 ATP6V0D2 CRH FAM110B UBE2W MRPL15 MRPS28 PEX2 PPP1R42 CHMP4C C8orf44-SGK3 TCEA1 FABP4 LRRC69 PPDPFL CA13 C8orf34 RAB2A ZFHX4 XKR9 CNBD1 ZC2HC1A NCOA2 MYBL1 PI15 PLAG1

Column: pone.0045484.s007.xls-All_genes_in_regions_of_gain-Unnamed_10
Genes (63): MRPS35 MANSC4 OVCH1 SLCO1C1 KLHL42 ST8SIA1 IRAG2 CCDC91 CMAS BMAL2 ETFRF1 STK38L SLCO1B3 PPFIBP1 DNAI7 IAPP PTHLH TMTC1 SPX DDX11 CAPRIN2 PYROXD1 INTS13 DNM1L PKP2 YARS2 FGFR1OP2 SINHCAF LMNTD1 SLCO1B1 SLCO1A2 DENND5B C12orf71 FGD4 SOX5 AMN1 REP15 ETNK1 LDHB GOLT1B C2CD5 IPO8 KRAS FAR2 BICD1 ERGIC2 RECQL MED21 ABCC9 RESF1 ETFBKMT SMCO2 ITPR2 TM7SF3 TSPAN11 BHLHE41 GYS2 RASSF8 KCNJ8 H3-5 SSPN BCAT1 PDE3A

Column: pone.0045484.s004.xls-Flanking-Unnamed_5
Caption: and exceeded the number of deletions that are predicted to disrupt a gene (Tables S2–**S4**)  Homozygous deletions affecting gene-flanking regions identified in TP53 mutation positive HGSC samples. Legend: HGSC, high-grade ovarian serous carcinoma; CHR, chromosome; CNV copy number variation.(XLS)  Click here for additional data file
Genes (62): ARSJ DCBLD2 OTOL1 HGF ADGRL3 ZWINT CDH7 HTR1B IL6ST TACR3 ATXN1 AADAT WDR1 PLXDC2 CSMD1 PTPRD CDH10 APOH SHOC1 HLA-DQB1 RTP5 RNF144B GRIK2 PCDH10 ARHGEF28 LRRC4C NCAM2 SH3GL2 SPATS1 PCTP CHAF1B DMRTA1 MNS1 KCTD16 BMP2 GNPDA2 HLA-DRA CD109 RAP2A OR2T10 PKP2 GOLGA8A KLF7 NXPH1 GPRC5B FLRT2 GLDC RCBTB2 MSR1 PABPC4L NRXN1 MAP2K6 YTHDC2 SLC24A2 LMX1B SLC47A1 RIOK2 ACTRT1 KLHL1 NUP35 EYS ANXA1

Column: pone.0045484.s004.xls-Flanking-Unnamed_6
Genes (56): PABPC4L CACNA2D1 KDM4C ALDH3A2 COL8A1 CTNNA3 ZBTB43 PRELID2 FRY HLA-DQA2 COL12A1 ADAMTSL1 NEBL PCDH17 KCNN2 LRFN5 LRRTM4 MAGI1 CDH19 HLA-DRB5 TRPS1 CLDN14 IPMK ZNF280D ANKFN1 MLLT3 DTWD2 PRKCA KCNJ16 SLC39A10 GPR139 ZNF518B RIMS3 SLIT2 ID4 IPO5 OR2T11 DEUP1 TECRL CXXC4 SYT10 IRAK1BP1 RIPK2 UGCG GOLGA8B ENC1 ANKRD55 MCPH1 GABRG1 CDH18 CREB1 FSTL5 FGF20 BCL11B UGT8 ASB3
